Paper: PMC5471003
Gene lists read by software from the paper's tables and supplementary files (Rummagene). Names were converted to human gene symbols, whatever the organism studied; row order is not kept.

Column: oncotarget-08-34687-s002.docx-0-GENE
Caption: 317 non-synonymous mutations and 27 nonsense mutations were identified in 337 genes (listed in **Supplementary Table 2**)
Genes (335): ABCA3 ACACA ACTL7A ADAMTS16 ADAMTS7 ADAT1 ADGRF3 ADGRG6 ADGRL1 AHNAK2 ALMS1 AMD1 AMER3 AMN AMPD3 ANKRD11 AP3B1 AP5Z1 APC2 APOH ARFGEF1 ARHGEF1 ARHGEF18 ARHGEF4 ARID2 ARSL ASB2 ATF6 ATP13A1 ATXN3 B3GALT2 B3GNT9 B4GALT7 BAHCC1 BCOR BNIPL BRD10 BTAF1 BTBD1 BTBD2 C14orf39 C22orf15 C3 CAND2 CASKIN2 CASP4 CATSPERT CBR1 CCDC138 CCDC92 CCN1 CCT6B CDAN1 CDCP1 CDHR1 CDK13 CDON CEBPA CFAP54 CILP2 COL6A5 CORO1B CPNE4 CREBBP CSF2RB CYB561 CYP3A43 DBNDD1 DBT DCC DDIAS DDX46 DENND3 DHH DNAH5 DNAJC3 DOT1L DSC1 DSCAML1 DYNLT5 ECT2 EFNA3 ELOC EML3 EML6 EPB41L4A EPPK1 ERC1 ERCC5 ERMARD ERN2 ESD ETV3 EXOC3L2 EZH1 FAM120A FAM167A FAM221A FAM3A FANCD2 FCSK FOLH1 FOXO4 GAL3ST2 GALNS GCFC2 GCK GCNT3 GGT6 GLI2 GNB5 GON4L GRHPR GUCY2D H2BW2 HCFC1 HERC1 HES1 HIF1A HMCN1 HNF1B HS3ST3A1 HTR4 HYPK ICAM5 IGDCC3 IMPDH1 INTS4 INTS6L INTS9 ITGAD ITIH6 JAG2 JAK1 JAK3 KCNH4 KDM5D KDM6A KIF18B KIF5C KIF6 KIT KLF15 KLK14 KMT2A KRT14 LFNG LIMCH1 LIN28B LLGL1 LMOD1 LONRF3 LRRC8D LTA4H LY75-CD302 MAPK1IP1L MAPKAP1 MBD1 MCCC2 MDM4 MED1 MKS1 MMP28 MNAT1 MON1A MRPL15 MST1 MYNN MYO1B MYO9B NAA30 NANOG NAV1 NCKAP5L NES NEU4 NIPSNAP1 NME3 NONO NOS3 NOTCH2 NOTO NPDC1 NPM2 NRAP NRAS NRCAM NTNG1 NUP153 OBSCN OR10AG1 OSBPL1A OXR1 P2RX5 PAWR PAX6 PBDC1 PCDHB1 PCDHB4 PCNX3 PCOLCE2 PDLIM5 PFN2 PHF7 PHKA2 PIEZO1 PIGQ PIK3R5 PKD1L1 PLA2G12A PLCB2 PLEC PLPP4 PMS2 POLRMT POU2F3 POU6F1 PPFIA3 PPP1R3F PRKCSH PRKG1 PRRT1 PRSS8 PSMD13 PTCD2 PTCH1 PTPN14 PTPN21 PYCR3 RAB33B RAB5C RANBP3 RAPGEF3 RARB RARS1 RASD1 RASGRF2 RASIP1 RAX2 RFC2 RHOBTB2 RHOH RIPOR3 RMDN1 RNF144B RNF40 RNFT2 RNH1 RNMT RPS8 RPSA RREB1 RTN3 RUBCN SBNO2 SCAI SCN1A SCN7A SCRIB SCYL2 SDHA SDK2 SENP5 SHROOM1 SIGLEC1 SLC14A2 SLC25A27 SLC35G1 SLCO4C1 SMARCA1 SMCHD1 SMG1 SOCS5 SPAG17 SPATA4 SPNS1 SPTBN2 SPTBN4 SRPK3 STK31 STK32C STXBP5 TAC3 TAFA5 TAOK3 TBC1D31 TDRD12 TECPR1 TM6SF2 TMC2 TMEM184A TNRC18 TOP2B TOPAZ1 TREH TRMT1L TSC1 TSSK6 TXLNG UCKL1 UEVLD UNCX USP32 VCPIP1 VIPR2 WDR19 WDR62 WEE1 WNK3 WNT16 WNT5A XIAP XIRP1 XIRP2 XYLT1 YIF1B ZAR1L ZBTB4 ZDHHC5 ZFP2 ZIC3 ZKSCAN2 ZMYM2 ZNF14 ZNF212 ZNF280D ZNF479 ZNF493 ZNF514 ZNF541 ZNF644 ZNF674 ZNF717 ZNF804A ZNF83
